Paper: PMC8640082
Gene lists read by software from the paper's tables and supplementary files (Rummagene). Names were converted to human gene symbols, whatever the organism studied; row order is not kept.

Column: Table3.XLSX-Supplementary_File_3-hub
Caption: Click here for additional data file
Genes (76): ARHGAP11A, ASPM, AURKB, BIRC5, BRIP1, BUB1, BUB1B, CCNA2, CCNB2, CDC45, CDC6, CDCA3, CDCA5, CDCA8, CENPA, CENPE, CENPF, CENPI, CKAP2L, CLSPN, DDIAS, DEPDC1, DLGAP5, DTL, E2F2, E2F7, E2F8, ERCC6L, ESCO2, ESPL1, EXO1, FOXM1, GTSE1, HASPIN, HJURP, HMMR, IQGAP3, KIF14, KIF15, KIF18B, KIF20A, KIF23, KIF2C, KIF4A, KIFC1, MCM10, MELK, MKI67, MTFR2, MYBL2, NCAPG, NCAPH, NEIL3, NEK2, NUF2, OIP5, ORC1, PBK, PIF1, PLK1, POLQ, PRR11, RAD51, RAD54L, RRM2, SGO1, SKA1, SKA3, TICRR, TOP2A, TPX2, TRIP13, TROAP, TTK, UBE2C, WDR62
